Source: Rummagene, which extracts columns of genes from supplementary tables. Genes are given as human symbols even where the study used another organism, and not in the table's order.

Genes (5): ABCG2, CYP2D6, CYP3A4, UGT1A1, UGT1A9
Column: 40262_2018_Article_684.nxml--Involved_metabolic_pathway_or_drug_transporter
Caption: current main pharmacokinetic parameters observed in pregnancy for the different HIV-integrase inhibitors, and Table **3**  Hypothetical mechanisms of changes in drug metabolism and disposition during pregnancy in relation to the pharmacokinetics of HIV-integrase inhibitorsUGT1A1CYP3A4CYP2D6UGT1A9P-gpBCRP

Paper: PMC6373543
